Paper: PMC2816170
Source: Rummagene, which extracts columns of genes from supplementary tables. Genes are given as human symbols even where the study used another organism, and not in the table's order.

Column: gap093_gap093_supp_table_1.xls-mir-21_target_genes_Table_1-Unnamed_1
Caption: [Supplementary Data]
Genes (261): SPRY2 BCL2 NCOA2 PPARA RPA2 FBXO11 SRSF3 SLC35F5 RBMS3 YAP1 OLR1 VCL SLC35F6 MTAP PLAA NEK11 PELI2 DCAF7 TPM1 ZFP36L2 SETX SCRN1 LANCL1 CHD7 RAD51D BBS7 FBXL2 AKAP6 PRKG1 JAG1 TIAM1 GPC4 KLF3 DAG1 PDLIM5 ST6GAL1 RASGRP1 ZNHIT6 GID4 MAPK10 PLEKHA1 SPART PKD2 POM121 PIK3R1 BNC2 NR2C2 KLF12 ZFPM2 SRI ITGB8 AP3S1 ABHD2 CNOT8 UQCRB ZBTB38 AP1AR SPRY1 COX15 NFAT5 BCL7A CCT5 TBX2 MSX1 STK3 TNPO1 ARHGEF7 CREB5 PRP4K FZD6 DNAJC16 PBRM1 HNRNPU SLC12A6 SACM1L ELF2 SNTB2 TSPO SMARCD1 SMIM8 RAB11A SUZ12 PTCH1 FEM1C ADNP PIKFYVE UBE2D1 MSH2 NSL1 CAPN2 DUSP8 SETD6 NPTN RAB11FIP2 ARHGEF12 PI15 RHOB PPP1R3D TNFRSF11B CENPQ ANXA4 ARL4D SLC31A1 PDCD4 LUM MRPL9 SC5D ASF1A BCL11B P3H2 ARL1 PELI1 TNKS EIF4EBP2 CLIC2 COMMD8 CPEB3 SOCS6 PTEN NCAPG PGM1 XKR8 YOD1 ACVR2A ERP44 MED28 DMD SKI TMEM260 MSL1 EPHA4 BTG2 PFKM ZBTB39 SMURF2 ITPRID2 RAB22A LEMD3 SASH1 GRAMD2B RP2 RSAD2 BCL11A EGLN1 RMND5A THBD PLAG1 MTMR12 RECK SOCS5 MBNL1 MATN2 SMAD7 EHD1 RNF6 RAD51AP1 BRCC3 ABCD3 CUBN TRIM33 ZNF200 STAT3 GTPBP1 FAM13A LIFR DNM1L MINDY2 PDZD2 TGFBR2 FUBP1 C7 GCLM EGR3 EPM2A CLEC4A CHL1 SPON1 ARID4A TSNAX STK38L ST3GAL6 PCSK6 MICALL1 BAHD1 RALGAPA1 TLR4 ADGRG2 PCBP1 TNRC6B TNS1 RPS6KA3 PRPF39 SCML2 LZTFL1 STAG2 SOX5 PANK3 TENM4 MAP3K1 SATB1 CREBL2 TRAPPC8 TNFRSF10B KDM7A HAX1 MRPL49 ALDH1A1 RAB6A UBE2D3 CDK2AP1 CD47 ATXN10 ASPN TIMP3 WWP1 PHF14 ZNF576 BDH2 CCDC121 ABCD2 ZNF10 PLCB1 KRIT1 TGFBI MEIS1 ING3 TSPAN2 DNAJA2 CD69 COL4A1 MAP2K3 RBM22 KLF5 CBX4 BRWD1 ICE2 LEPR PCBP2 PPP3CA ZNF592 TRMT5 NUP42 MALT1 CDK6 WWC2 BMPR2 ATP2B4 FGF1 NBEA CCDC93 LRP6 TENT5A NFIB GLYR1 ARHGAP24 PTGER3 POLR3B MAGEH1 ZNF217 GALNT12 RBPJ

Column: gap093_gap093_supp_table_2.xls-Table_IIA_MSMC-List_of_Genes_identified_P_0_05_and_1_5_fold_change_as_target_of_gain-_and_loss-of_function_of_miR-21_in_MSMC
Caption: [Supplementary Data]
Genes (97): ZNF236 RBMS3 AZGP1 RRP1 UBE2V1 ABCG1 CPLX2 OR7G2 ITGAD ZNF8 TBC1D5 HSD17B6 CDK14 STMN2 SEMA4F GRIN2B GNA13 UBE2R2 TDRD3 TGFBR2 CCHCR1 USP45 FAM43A RTCA LBH PATZ1 MAP4K2 RASSF8 TBX21 KRTAP19-5 CC2D1B YWHAG FRRS1 PEBP4 TBCEL COMMD10 DHX33 CLIP4 ITIH1 PCDHGA9 PRSS55 CFTR GET3 CDK6 MUC2 GDF11 BBS9 SEC24A FPR1 CABLES2 RBSN RNF186 PPP5C DAW1 TGFBR3 H2AZ2 CYB5R4 SERTAD4 GDPD4 TBC1D21 TAL1 AMT ASTE1 AGPAT3 RDH11 SYT16 SLAMF9 PLIN5 ERLIN2 NR1D2 CCNG1 PSTPIP2 LSR ARPC4 PRSS22 B3GALT4 SKP2 OR7A17 ATP10D SCGB3A2 MARK4 B4GALNT1 FBXO42 SIK2 NRK BTG3 CD177 SLAMF8 PWP2 EAF2 GABRA6 GNG3 IGFBPL1 TNFRSF11B SLC39A9 PKIA PDAP1

Column: gap093_gap093_supp_table_2.xls-Table_IIB_LSMC-Unnamed_0
Caption: [Supplementary Data]
Genes (694): SLC38A12 CRNKL1 CLCF1 TAGLN2 PLCD3 TRMT10B UQCRC1 ABCB8 ZNF416 MRTFA RAB5C NPDC1 KDM5C GRK6 BLCAP ASB6 ETV4 ZNF589 PTPN23 DNAJB5 OLFML3 USP20 IKBKE GBF1 S100A16 H2AX PIGO CAMK1G MOV10 LOXL1 CIC LRFN4 LRRC45 TMOD3 SDK2 MAPRE3 TBL2 TBC1D4 GIPC1 ATP5F1D NID1 URB2 MSL2 ERC1 PTMS SERPINB7 NPEPPS STRN4 PLAGL1 TBC1D10B CTSA ARHGDIA ITGA3 METRN SEC16B RALGAPB KLHL17 TBCD ESRRA TSLIG3C FKRP WNT9B NFIX LGALS2 CLIP2 UCN2 DYSF TOLLIP RNF185 TGM2 LOXHD1 IHO1 TMEM94 MPV17 TRIM37 MYO1C BTBD9 ANKRD1 SRM NCAM1 NFE2L1 INPP5E PLTP RAF1 OR4A15 MRPL2 SRC CLN8 KEAP1 GYS1 EIF4EBP2 SMG6 PFDN1 TLE5 PPP1R9B MAF1 AK5 GSS TEK SRPRA C1QL3 CTNND1 UNC5B SYT15 STIM1 TMEM63A PIAS3 GM2A ITSN2 GABBR1 MEIS3 PKM UAP1L1 TGFB3 PPP2R5D TBCEL HERC3 SLC1A7 AP1S1 NEK7 STK11IP ZNF414 CPNE7 CHCHD5 BMP1 TSPYL2 MKNK2 ZNF512 NIBAN2 ADGRA2 MFHAS1 MAPKBP1 RFX2 CGA TRAFD1 SNCG MEP1B POLG ABHD14B CAMK1 LYSMD3 GALM MBOAT7 IFRD2 NCDN KAT6A SCAF11 ZNF395 AHDC1 IPO9 ZNF324 LIMK1 SRXN1 LPCAT3 PKD1 GPC1 USP43 AMFR C2CD2L THADA ABCC3 ITGB3 DPP9 TTI1 SSBP4 SMARCD2 BAZ1B CTCF DNPEP DCLK2 EIF4G1 TGFB1 KPNA6 SLC4A11 ERGIC1 RGMA GPAA1 TLN2 ULK3 ICA1L CAMKV NKAIN3 SMG7 PPP1R10 ADIPOR1 PGD AKAP10 SFXN5 SCGB3A2 RHOT2 TRIP10 ZNF433 ENG CALR LRP1 NELFB ERCC4 MVK FKBP10 GDPD4 SERINC2 MAZ SLC17A1 CDK6 XKR8 FBXL6 DZIP1L ACTN4 NAB2 GPSM1 FAM89B KMT2A ZNF609 PYGO2 MSC PPP2R3B OSBPL7 BMAL1 EGLN1 UBA1 MTHFR TMEM185A EPM2AIP1 KLC2 HYI PTPN14 IGFBP4 RIMS4 PCDHGB5 ARFRP1 SUPT6H KAT6B JARID2 ELMO2 PEX10 FKBP1B MGRN1 SAMD1 ADCY2 HMGXB4 WARS1 GMPPB TUBGCP2 RAD50 ITPK1 GSC SMARCC1 CCDC22 MRPS2 HIC1 GHDC NCOR2 SLC2A11 ICAM2 OIT3 BFAR C4BPB TAPBP ATF6B BGLAP MAPK8IP1 TBC1D2B MFN2 IRF2BP1 CAPN15 GLI2 BCL2L1 ARHGEF11 BCR OLR1 VPS53 VAMP2 MMP14 RNF10 CAMTA2 FAM20C CNTROB SPPL2B SFXN3 PARVB HACE1 CLASRP WASHC2C CRTC1 PRMT7 TNFRSF11B PLPPR2 RPAP1 DENND5A SELENON ACOT8 RANBP3 MAPK7 CXCL12 AP2B1 SPTAN1 ADAMTS13 NFRKB TAF1 OLFML2A LENG8 DPP8 ARHGAP5 SHARPIN ARHGAP31 PTPN9 PRKAB2 GPSM3 IL17RA KDM4B LRCH3 NFIC H1-10 ZNF408 PALS1 SRCAP PACS1 FLNB DLG5 ZBTB47 OPHN1 IPPK AEBP1 SLC35A4 HDAC5 OCRL ZDHHC3 TADA3 EIF2S3 RIN3 ARHGEF1 UBE2R2 ILF3 MED12 MMRN2 SLC37A3 WDR5 PPP1R13L PSEN1 MYO9B SAMD11 USF2 LYPLA2 PPP2R1A TBXA2R DONSON TMEM62 TMCO2 STARD7 PIP4P1 CNOT3 MPRIP IFI30 PPP6R3 JUP UCK1 INPP5B COG4 SDCCAG8 TGFBR2 SALL2 DGCR8 TAF6 SMAD3 ABHD4 PLSCR4 BEND3 ACAP3 TCF7L2 OTUD4 TCTA ABCC1 SART3 RABGGTA CSRP1 GAS2L1 NIPAL3 ATP1A1 STXBP1 MEN1 TRAF7 VPS13A DHX35 ARHGAP20 ZBTB5 RHBDL2 SLC49A3 SPSB2 UCP2 SLC1A4 MAP2K4 ARF3 ATP13A2 NUP153 ATP1B2 SLC16A9 SGMS1 MXRA8 MYO1D RFLNB TPRA1 ACO2 RAB11B OR7A17 AGPAT2 PRSS22 METTL9 CDC42BPB VAC14 SYMPK POR FKBP2 SF3B4 LRP5 SDC4 B3GNT6 SAP30BP SNX33 TERF2 GBA1 SNRNP40 MAPKAP1 KLF13 NABP2 CCDC71 HDLBP DES HIF1AN RELA TP53INP1 CEBPD PLPP3 FGFR1 MAP1S DBX1 KCTD2 SNX17 MSN ATN1 BTN3A2 AKNA CRAT SFMBT1 ENTPD5 MAP3K11 TIE1 CEP164 TP53 PHETA1 AP1G1 TPM4 CHD9 GSN EXD2 RASAL2 EXTL3 BRD8 PHC2 MAN2C1 SF1 DNM2 REEP4 B3GAT3 DVL1 TNS1 PC TLE3 TCF7L1 DUS1L WDR24 MYL9 EP300 CARMIL1 AP2A1 ATP6V0C SAMD4B ABL2 STK17A MTMR14 HERC1 PKN3 SCG3 CTSZ ZDHHC18 VRK3 BANF1 RIMS2 WDR77 FBXO46 KCTD13 P3H3 CTU1 INPP5A DLGAP4 ACY1 USP5 B3GALT4 PI3 HDAC6 DOHH NDST1 MICALL1 OGDH CABLES2 PPT2 CA13 SKP2 ENTPD6 SLC4A2 KHNYN STK33 C4A MED24 TMEM39B TXNRD1 ENSA TXNDC11 WASF2 SPATS2L TSC22D4 TBC1D5 YWHAE KRTAP10-11 ADGRG6 GRIK4 MYO16 UBALD1 DDX21 PIP5K1C DEDD MARK2 DNAJB1 FURIN NAGPA MATN3 PPP1R3F GPR108 PLEKHG2 POLR2A NFYC MIB2 HOXA11 GATAD2B TERF2IP GTF3C1 RUVBL2 WNK1 TNFRSF6B MGLL VPS18 FLII BCL7C HSD3B7 NMU NAA40 PHF1 MRC2 VPS39 EMILIN1 ABHD12 PACS2 EFCAB14 VPS4B NT5DC2 GSX1 SPON2 TRAP1 HNRNPL AKT2 ZNF134 CREB3L1 CHMP1A IL27RA HMGA1 SLC39A9 PYCR2 SHB VPS52 MEF2A NUP133 KCNMB4 DSG4 AKT1S1 NCAM2 ZNF688 MAD1L1 GOT2 ITPKA RNF26 ZC3H12A PIGG ARSI RNF157 EPHA4 ARF5 CNOT12 SHKBP1 CTDNEP1 ZNF236 BTN3A3 BAGE MXD1 TP53I11 STMN2 PRKCE ERAP2 ATXN2L GPX3 UBTF CLEC11A TRIM22 ZDHHC12 AR CD320 MIA3 SBNO2 ITGA11 OSBPL10 MICAL1 AGPAT3 AP2A2 PPARD SMN1 PURA CDK8 GALNT4 ZSCAN25 BBOX1 OTP G6PC3 MOAP1 TRAIP PARP15 SSBP3 KIF26B CEP41 PIK3CB WDR45B GPR176 SIK2 TRIOBP PLCD1 COL6A2 CLPTM1 TRAPPC9 MAFG PLEC COL4A2 LRP6 TCF3 WIPF2 ZFAND3 IER5L MAP1A NPR2 SLC35C1 GRWD1 TMEM109 PRRC2A ELN APP RPRD2 TNIK CLPTM1L PPME1 RAD23A CAPNS1 ANKRD40 CEP170B ZIK1 CIAO3 POLR2B CASC3 INTS6 EPG5 TRIM28 UBALD2 SETD1A ANO6 VPS4A BCL9L VOPP1 F8A1 MINK1 UBR4 CASP7 MEX3B IPO13 RNF40 VPS28 CKAP4 MKNK1 TES CORO6

Column: gap093_gap093_supp_table_2.xls-Table_IIC_T-LSMC-List_of_Genes_identified_P_0_05_and_1_5_fold_change_as_target_of_gain-_and_loss-of_function_of_miR-21_in_t-LSMC
Caption: [Supplementary Data]
Genes (620): CCNG1 PHKG2 SAA1 CDK5 RBM7 MINK1 ZNF75A TBC1D31 MBTPS1 MAEA PBX2 ANKRD13A ZBTB7A RRAS UBE4A RIT1 BANF1 HLA-F KATNIP ATF6B NUFIP1 SFXN1 CDK6 MTAP CNOT6L ZNF548 IQCC STX6 DCTN1 ARPC4 CDK2AP2 CXCR4 ZNF503 MT1X COX20 TNFAIP8 RAB11FIP3 WHRN TXNDC5 PDS5B MSX1 HLA-E PSCA CSRP2 SURF4 CSNK2A3 EIF2S1 RXRB XRN1 NFX1 MAFG SEC24A STIM2 PER2 SLC35A1 LSM12 GGT1 PPEF1 VPS26A TMEM117 HDGFL3 OLR1 B4GALT4 CBX6 ARHGEF12 SLC16A9 THUMPD1 IRF9 RBM4 EPHB4 OTX1 CLIP4 ZBTB9 GPBP1L1 ZFAND6 PYCR1 SLC25A20 RASA1 VPS36 OR8H3 MFAP4 ARID5B EBI3 CSNK2A1 BTG1 KIR2DL5A TMTC3 GCNA MCM3AP APAF1 FGF2 CALD1 ENTPD5 ALDOA PDZD8 NMT2 UBE2E3 IL32 BIN3 ALDH9A1 PABPC1 BTBD9 SPG21 TENT5A SETDB2 MMP28 APH1B CD300LG ASCC3 TNFRSF11B STYXL1 NUDT22 RCE1 CMKLR2 EID2 AP1S1 TSPAN31 EHD1 TGFBR3 NOP53 TMEM45A PPP3CB NFAT5 TPRG1L GRPEL2 ERLIN2 HFE PFDN6 PTPRM ZNF485 UGGT1 MIB1 ATP1B1 PDK4 WIPI1 SRR SERPINB5 BMP4 SOCS2 PLPBP USP46 PLOD2 ASTE1 ATOH8 ENOSF1 GLT8D2 EBP RUSC2 GPRASP2 SMARCC2 SUZ12 BRD7 QSER1 ARFGAP1 HS6ST2 HYAL2 MALT1 COG3 IRF2BP2 LARP1B GCLM ZNF304 NEK1 ARFIP2 ZNF189 CTNNB1 FBXO42 COPS7A SERPINH1 ELMOD3 CAB39 UBAP2L FCGR3B RHBDL2 AGPAT3 ZNF573 ZNF805 HNRNPH2 TP53I13 KCNN4 MED22 PIK3CA BBS7 PKNOX1 CRIPT MYO16 PI4KA ICMT GM2A SELENOW DCTN4 GNG11 PLEKHA5 NIN GLI2 AFP PARP16 LTB4R PES1 IFITM3 ARL8B TOR1AIP2 CEP164 ZNF626 PPP1R9A OSMR SRRM2 PWP2 MED23 PRAME UBN1 PHKA2 QKI CXXC4 KLHL2 COL8A1 BTAF1 TENT4B PPM1F LBX2 RDH11 CTNND1 LRRCC1 ZFP82 USF1 PFKFB4 CDC40 KIR2DS5 HDAC1 KDELR3 FBXO6 TPST1 GSTZ1 ZNF264 RNF5 ZBTB6 MSMO1 INVS GPAT3 PTPN11 OAS1 MBD6 YWHAH NDST2 ARHGEF10 UNC13B FOSL2 FAM89B PRR15 PTBP2 INPP5E ANKRD11 SLC39A14 EDN1 NELFA CTSL CLIC4 SYPL1 VKORC1L1 TRIM21 EOMES FHL1 ADD1 NPHP3 CDC42 TSPAN12 KANSL1 STAG1 DIDO1 COPE SLC9A6 TPP2 SAR1B SLC16A6 GSN GDF15 CPNE7 TBX2 BICRA ZFYVE16 MRTFB ZMYM4 TTYH3 ADGRG1 ADPRH DDAH1 EPG5 SNX16 ICOSLG TSPAN13 IER5L CPSF2 VWA8 RAB11B SERF2 FNBP1 ATXN2L NAPB CKB USP11 ZSCAN26 SF3B4 TRIM16 FCRLB CYB5R4 GPX3 DNAJC12 PTGES EGFR HM13 GLO1 CAMK2D IPPK RRAGC GSTO2 TNFRSF1B NET1 VAMP2 ARL1 CABLES2 IFI44L NFIC ZNF559 SFXN5 RPS4Y2 CAV2 YPEL5 CEP290 INHBE DNAJB6 FSTL3 MT1E STK33 PNMA1 MYH4 ZNF18 IFT88 HMBOX1 BBX FTSJ3 TEAD3 TFDP1 LSM14B ST7 WEE1 IFI16 NLRX1 MT1G CA12 ENAH ARMC5 CHPF AGL TAF13 NUMBL MUC13 TPM3 BET1 FJX1 ZNF322 SKP2 ARPC1B STK3 PLAUR FHL2 CYP1B1 FBXW7 GNB1 VGLL3 BICD2 KIR3DL3 ARAP2 FHIP2A HIF1A USP47 PGAM1 PTPRU SERINC2 DENND4A NEK7 GATB SPPL3 IPO7 TNFSF9 CDKN1A COMMD10 FOXE1 ARFGEF1 PDE7B VPS54 TBL1X SAMD9L SGK3 ANGEL2 IFI6 PRKAB2 TMEM41A LRP3 TAF1B LEMD2 USP8 TMEM106B PRRC2C PDIA5 MPDU1 RNF138 UBLCP1 LONP2 ENTPD4 POLR3B RASA2 ALCAM KRTAP10-11 SHISA5 ARCN1 ST3GAL3 ATN1 RAB1B TMEM59 CEMIP2 SH3BGRL2 TGM2 RPL21 RUVBL2 FERMT2 BIRC6 PCM1 RNF38 FAM3C EPHA2 GSDMC APP MAST2 ANAPC1 DCAF5 CENPU PDGFRA CSK E2F5 IL10RB IFI27 ETF1 DIP2C POLR3GL PRMT2 VPS13A LATS2 NECTIN3 HOOK1 FOXN2 SCMH1 IFT74 AQP11 ZNF354A KIR2DL3 KDELR2 STXBP3 ZNF696 UBL7 PPL PHKB DENND2B MANEAL ERO1A LIPH GPR176 HCFC2 DXO SNRPC RNF141 EXT2 MAP2K1 CCNC TNIP3 OAT PLXNA1 FSTL1 MLX RUNX1 STOML1 HRK LOX KIR3DL1 CDKN2C ABCB10 TGFBR2 CNKSR3 RNF185 ARF4 USP37 IKBIP CHMP5 BANK1 PEDS1-UBE2V1 TJP1 CNOT6 WDR45 AASDH HELZ SEC23A UBE3B IVNS1ABP MTMR9 HIPK2 PLPP6 KCTD18 MRPL57 KIR3DL2 MAP1LC3B ANO2 ATP6V0A1 CDC42SE2 GBP1 KLHL22 PARN NSD3 LAP3 YWHAG DLG5 ZNF34 ABHD12 PPFIBP2 ZNF337 HNRNPR WDR91 NEK6 SRI SNX33 MRS2 ZNF462 EID3 HDDC3 CLIC3 KLHL23 SIRPA MED16 ZNF526 KIF1B BRWD1 PURA IGF2BP2 METTL9 ZNF112 JAG2 ZNF514 ISCU CCDC71 PI4K2A TUBB3 STXBP6 RFC1 ELAVL1 ABCA1 ZNF700 RALBP1 IFI35 UBE2R2 STIP1 IRF3 ETV4 SFPQ AKT2 SACM1L UBE2L6 UBA3 MBP AGAP6 GNRH1 TIMM13 KLHL27 ULK1 ECI2 ALG1 SPINK5 DERL1 GMEB2 CC2D1B SSR2 ZNF217 MXRA5 TAOK1 UVSSA S100A4 CAMSAP1 NUTF2 ATP6AP1 PPP1R14B UBE2D2 PTGR3 PPP3R1 DCLK2 ACVR1B PLPP3 PLSCR1 TRIM5 ATP11B CBLB IFIT3 AHNAK LCOR UCN2 MRPL20 PPP3CA KDM2B NPTN GLRX MLYCD LSM14A SCNM1 RTCA MATN2 LRRC14 CREG2 GPN1 ENSA PXMP4 SLC43A3 MAP2K6 SELENOM BATF3

Column: gap093_gap093_supp_table_2.xls-Table_IID_SKLM-List_of_Genes_identified_P_0_05_and_1_5_fold_change_as_target_of_gain-_and_loss-of_function_of_miR-21_in_SKLM
Caption: [Supplementary Data]
Genes (862): RABEPK SNURF COL16A1 ARL1 TCEAL3 SH3BGRL3 GSTK1 BCAR1 PYCARD DHRS4L2 ARHGEF1 SDC4 SATB2 SBDS NECAP2 ACIN1 SRA1 NRBP1 S100A4 TCF7L2 ESRRA ARHGAP1 KPNA6 ZNF581 NFIX SUPT5H UBALD1 ITPK1 SPATS2L PHLDA1 SAMD1 CD276 DCAKD CEBPD NBPF10 BCL3 JOSD2 MAPK7 CLIC4 G6PC3 POLG MAP1S ANGPTL2 ABCA1 FAF1 IAH1 LSM14A LAMP2 PGRMC2 RTKN SNIP1 TPM3 XKR8 TSSC4 THAP6 MICALL1 SELENON ASAP1 RRAGA NME4 EDF1 DEXI HSP90AB1 MRPL23 VPS52 CHMP5 NDUFA13 NELFB PYGO2 ATP1A1 FAM3C ARL5B RPL39L DNAJC5 PIP5K1C TRDMT1 RAB11B MSN VPS72 HARS2 USP21 CERCAM LIMK1 CHMP1A UBQLN3 SLC12A2 DNASE2 NFRKB FBXW5 AP2A2 FAM43A TECR SCAND1 RDH5 AP2A1 JPT1 PITPNA PPP1R13L COL6A2 MRPL47 CTBP1 RABAC1 SPTBN1 AKNA GALNT11 MVK CNOT12 COX6B1 NECTIN2 STK11 CNPY3 CPT2 FIS1 DEAF1 WASHC3 ZBTB9 ZNF146 ATP13A2 TXNDC5 AKT2 ZFAND3 PEDS1-UBE2V1 HOXA4 PPP1CA CLPTM1 NUP214 FHL2 FAM3A PMPCB ENTPD6 EEF1G TGFBR2 ARL8B S100A10 PXMP2 NAPRT METRN MICOS13 ABCF3 SNRPC RPF1 GLT8D2 SOX2 HINT1 TUBGCP2 IPO9 TYW2 ATP6V0E2 BAK1 CRBN PFDN6 MAEA SHC1 HMGA1 NOCT UCKL1 NPDC1 HDGF YWHAE B3GNT6 EML4 NNMT HFE F2RL1 BRD2 BIRC2 SIX2 BCL9L PRRC2C MAD2L2 GNB1 PGM1 GPX4 MAP4K2 NABP2 VOPP1 CYB5R2 PTOV1 MAP3K11 SETD1A PGAP6 P3H3 RIPOR1 TP53 CEP41 AP3M2 NPTN DPP9 IGF2BP2 UBA1 ERLIN1 SYPL1 NAB2 ENSA VASP KLHL2 CAPNS1 VPS25 FGFR1 RNF5 MTF1 SH2B1 APAF1 STIP1 PSMD3 FKBP11 PRDX6 SLC38A12 CRY1 SLC11A2 CNDP2 BCAS4 PARVB FAF2 PLTP DDX23 DOLK NR1H2 MYB VAMP5 WDR5 MPRIP ATXN2L CCK AGPAT3 RAB5B PPP2R3B LYL1 MAVS VPS28 PITPNM1 PI4KA TP53I13 IKBIP PFDN4 AZIN1 MAD1L1 CCNG1 ABCB8 RPLP0 SAMD4B ZC3HAV1 UBE2Z IFRD2 MARCKSL1 MLF2 DYNLRB1 DCAF7 MOGS FLII SRRM2 UNC119 TMTC3 AP2M1 CDK6 EMP3 SDF4 TTYH3 TLE5 PTPN23 WASF2 PAQR3 CHODL PLEKHF1 DPM3 AXL PGD LRP3 LUZP1 PGAM1 UBXN6 B3GALT6 SLCO4A1 ZDHHC9 UBIAD1 RPS6KA4 MAPRE3 AGFG2 ZBTB45 DNAJB4 ABHD16A TMEM126B PACS1 MRPL2 DEDD2 MOSPD3 GNG5 GNB2 FABP4 KLHL22 ITGA3 ASB1 NUBP2 SURF4 PARN TUBB6 HES7 INTS2 BRD8 TUSC3 RANBP10 ZFAND1 PEX11B RUVBL2 FKBP1A ERGIC3 IER5 GNL1 TLN1 MIB2 TRAP1 PCGF2 TUFM FLNA RETSAT TRIM47 PHPT1 ACLY RPUSD4 ASB5 ZNF395 YWHAG IMPA1 HNRNPL POGLUT2 TAF10 LTBR ALG1 CYB5R4 GNA11 STUB1 OGFRL1 CYB5R1 BANF1 UBE2N GRB2 KLF6 CLSTN1 BTG3 GNAI2 BCL7C LAGE3 DYRK2 RDH11 MGLL APP ZNF264 DNASE1L1 AGTRAP DVL1 P4HTM IL27RA CBR4 ATP5F1D ENG SHB ATP6AP1 YIF1A GNA13 PLEKHO1 EEF1D FLNC PPP1R15A VAC14 NPLOC4 LSS TMEM45A BRD3 ACSL1 PKIA IFI27 KMT5A FBXL6 PACSIN2 MRPL19 DCP1A TMEM94 CTDSP1 TXNDC9 CCN2 BLOC1S1 CRIP2 SPG21 MXRA8 RAB8B KLF13 ANKRD37 OSBPL10 PLIN5 RAB35 SLC7A1 ZNF580 TRAF7 ERLIN2 USP5 ULK1 PKN3 KEAP1 AP1S1 GCAT GDF5 PRKAR2A OSBPL7 GTF2F1 CLIP2 ACTR1B GTF2I SSBP3 ZDHHC3 COX17 TADA3 ARHGDIA SRM LOXL1 TGOLN2 CDK14 EIF4EBP2 SLC35B3 ACO2 PLOD1 SH2B3 FLOT1 KCTD13 DSCC1 HOXB2 MDK MRPS34 ITGA4 PRMT2 SUPT6H ECHDC1 CAPZB RELA NFU1 MOB3A MYO1C TRPC4AP GABARAP CRTAP FECH ANKRD1 PKM C11orf68 ZNF500 PKN1 LRFN4 CNN3 COPE TSLIG3A CSAD POR BET1 MAF1 DNM2 ST6GALNAC6 LPCAT4 ZNF444 PDIA6 CUL4A TAPBP BCL2L1 TRIM2 PPP1R9B RGS19 MBNL2 SEC61A1 CANT1 UBE2E1 SKP2 TNFRSF11B ABCF2 NAPA BPHL EIF2S1 PEX14 GYPC DTX3 PRDM4 LDOC1 SLC25A1 KIAA0319L EXOC4 VAT1 SLC35B2 H2AX HLA-F COMMD10 PPM1B IER2 SLC7A5 GPR108 PLD3 SEMA3F SLC35C1 VKORC1L1 ETV4 IGFBP4 HYAL2 UBR4 AGPAT1 OGFR DAXX FAM53C TMEM200A CNOT3 GOLT1B GRK6 ARF3 UBAP2L POLR2A F8A1 NMB TRAFD1 DLGAP4 RRP9 TMEM109 VCPIP1 B3GAT3 ANAPC2 GPR176 RRAGB PRDM8 CA12 MOV10 NCOR2 VPS4A TMEM63A MVP PICK1 IFIT3 ZDHHC12 CSTF2T LEMD2 ZDHHC18 OS9 FOXK1 LYPLA2 PES1 SRSF6 TARDBP MPI CPNE1 PTPRM SPRY4 GPBP1L1 OGDH COQ9 CDC42BPB GSS SIL1 PHC2 APH1A UAP1L1 TM9SF3 GIPC1 SMARCC2 SLC35D2 LY6E EMILIN1 DRAP1 ARID3A NIPSNAP1 MEA1 PPP1R10 DDAH2 ZNF503 TMEM185A USP38 IDH3G DUS1L SLC41A1 CCDC136 TRAF3IP2 SLC35A4 MRTFA PACS2 SHKBP1 NARS1 SFXN4 IPO13 WDR24 TRIOBP MED25 RAB43 RBCK1 EIF2A PURA TMEM147 TSPAN3 KLC2 MIER2 GTF3C5 ARF5 ZBTB17 UBAC1 ARG2 CCDC22 BEX3 COG4 ZNF644 MRPL41 STX10 SYT11 SHARPIN ATN1 S100A16 METRNL PIM1 SNX8 DHX9 CD99 BRI3 MRPL43 PPP3R1 AKR1B1 SGSH KLF2 SLC4A2 LY96 PPP2R5D APRT PMAIP1 CRK SLC25A14 TMEM134 UQCRC1 RPS6KB1 RBSN RNH1 GBF1 MLLT1 IVNS1ABP MGRN1 MTA1 POMT2 ENO2 MFN2 CTSA POMT1 RAD23A EDN1 SMARCD2 CLN5 HLA-A YWHAH GPS2 XPR1 MRC2 CSTB ISL2 ATP6V1A PGLS KAT6A YES1 PHF1 SGTA RTN4 CYB561A3 MAZ GALNT18 VPS18 COX8A ZDHHC1 TMED1 SESTD1 NIBAN2 SNUPN SLC35A1 KIF3B SP2 NFIC RAP1B SEMA4F RNF40 HM13 NEMF RAD21 CAMK2N1 ACTN4 GPAA1 GPR162 ALDOA ERF RTL8B SFXN5 NOMO1 RFLNB AMDHD2 PPP2R1A ATP6V0C TCF3 TBL2 HK2 TAGLN2 ERAL1 ZZZ3 PPWD1 BIN1 WNT7B RING1 COL6A1 HIC1 WWTR1 EP300 AHCY CPT1C GRINA HSPA12A CDC42SE2 TRAPPC12 RFNG ARRDC4 RPAP1 MYO1B ACADVL SBNO2 FNDC3A ERICH1 MFGE8 PABPN1 VAMP2 RGS4 TMEM54 TMEM64 MCTS1 GPSM1 ATG4B TNFAIP1 DVL3 TBC1D10B TBCB NFYC RPL36 MAGEC2 ACAP3 KCTD6 AGPAT2 FXR2 MMP1 RALY ARPC1B NT5DC2 GPR3 RAB38 USF2 YARS1 BLCAP ABHD12 RHBDD3 EPHA2 PTMS CCDC106 STK35 PRPF8 EXOC3 PPP2R5A DUSP22 RNF24 ALCAM ESS2 DHRS9 GSN RNF26 CHST12 CHCHD5 DYM SUGT1 ANKRD13A HACD1 UBAP2 QKI ADAM17 MXD3 SFRP1 IGFBP3 CITED4 MPST CKAP4 BET1L RAB5C KCTD2 OGG1 CAMK1 DNAJC12 MIGA2 RAB4B TRIM28 GCHFR PYCR2 METAP2 SNX33 SCAF4 H1-10 KITLG WDR19 VPS37A RXRB GYS1 DAPK3 BABAM2 YTHDF2 PISD TTLL12 CST3 PNPLA2 ITM2C PRRC2A MTMR11 RTCA FSTL1 STRN4 PSPH MAPK12 EHD2 COMMD4 PITPNC1 COL4A2 VPS16 ERRFI1 IVD HTRA2 ACY1 ZNF414 TAF6 NT5C2 TMEM63B UBTD1 IDH2 PDGFC PLEKHJ1 SEC24A NBL1 ZFPM1 EPDR1 WEE1 GTF3C1 PHGDH HSPA4L TSC22D4 VPS26B NDUFV1 PFDN1 ACTR1A EID2 BABAM1 SSNA1 CEMIP2 TMED4 PPP1R14B CLEC11A TPM4 UBLCP1 GBA1 EPSTI1 ETF1 EXTL3 MAN2C1 MAPK8IP3 HDDC2 SPHK2 NAT14 USP15

Column: gap093_gap093_supp_table_2.xls-Table_IIE-List_of_Genes_commonely_identified_as_target_of_gain-of_function_of_miR-21_in_MSMC_LSMC_t-LSMC_and_SKLM
Caption: [Supplementary Data]
Genes (13): RDH11 CYB5R4 SEC24A SNRPC ERLIN2 YWHAG RTCA SKP2 COMMD10 KLHL2 TNFRSF11B AGPAT3 TGFBR2

Column: gap093_gap093_supp_table_2.xls-Table_IIF-Unnamed_5
Caption: [Supplementary Data]
Genes (9): ACVR2A TNS1 EIF4EBP2 GATAD2B TNFRSF11B EPHA4 XKR8 OLR1 TGFBR2

Column: gap093_gap093_supp_table_2.xls-Table_IIF-Unnamed_10
Caption: [Supplementary Data]
Genes (31): EHD1 PPP3CA MATN2 ZNF805 MSX1 SUZ12 GCLM MALT1 POLR3B SRI TGFBR2 MTAP PTGR3 STK3 NFAT5 ARL1 NPTN ARHGEF12 TNFRSF11B TENT5A CDK6 TOR1AIP2 SGK3 BBS7 BRWD1 TPRG1L TBX2 OLR1 ZNF217 SACM1L DCAF5

Column: gap093_gap093_supp_table_2.xls-Table_IIF-Unnamed_15
Caption: [Supplementary Data]
Genes (10): EIF4EBP2 PGM1 SOX2 NPTN DCAF7 ARL1 TGFBR2 XKR8 CDK6 TNFRSF11B
